Paper: PMC9162317
Source: Rummagene, which extracts columns of genes from supplementary tables. Genes are given as human symbols even where the study used another organism, and not in the table's order.

Column: pgen.1010193.s013.xlsx-S10_Table-Unnamed_7
Caption: **S10 Table**  Genomic annotation and regulatory function CADD scores for height-associated loci not identified in published European-ancestry GWAS.(XLSX)  Click here for additional data file
Genes (25): APPBP2 AUTS2 BCAS3 BMP2K CD163 CERS5 CFAP70 CWH43 DHX58 DLG5 ECD ERP27 HMCN1 KIF17 MCF2L2 MTHFD2L PIP4K2A PPM1D PPP3CB RAB5C RAPGEF2 SLC4A4 SMURF2 TMEM100 USP44

Column: pgen.1010193.s012.xlsx-S9_Table-Unnamed_7
Caption: **S9 Table**  Novel loci associated at genome-wide significance in trans-ethnic meta-analysis of non-Hispanic White, non-Hispanic Black, and Hispanic-American individuals.(XLSX)  Click here for additional data file
Genes (15): AUTS2 BMP2K CD163 CERS5 CFAP70 DLG5 ECD ERP27 HMCN1 KIF17 PIP4K2A PPP3CB RAPGEF2 SLC4A4 USP44

Column: pgen.1010193.s011.xlsx-S8_Table-Unnamed_8
Caption: **S8 Table**  Novel loci associated at genome-wide significance in non-Hispanic White individuals.(XLSX)  Click here for additional data file
Genes (14): CADM2 CYFIP1 DISP1 DLG5 ERP27 FAM20C GP1BA HIP1 HMCN1 POR RORB ST8SIA1 TOX USP44
